Paper: PMC11933383 (part 2 of 3)
Source: Rummagene, which extracts columns of genes from supplementary tables. Genes are given as human symbols even where the study used another organism, and not in the table's order.

Column: 41598_2025_93584_MOESM1_ESM.xlsx-Table_S3-Table_S3_T_celltpe_maker_gene
Genes (1825): ABHD17A, ABHD17B, ABHD5, ABI1, ABI3, ABLIM1, ACAP1, ACOT9, ACSL4, ACTB, ACTG1, ACTN4, ACTR2, ACTR3, ADAM10, ADAM19, ADAR, ADCY3, ADD3, ADGRE5, ADGRG1, ADIPOR1, ADIPOR2, ADNP2, ADRB2, ADSS2, AFTPH, AGO2, AHCYL1, AHDC1, AHNAK, AHR, AHSA1, AIMP1, AKAP13, AKAP17A, AKNA, AKT2, ALAS1, ALG13, ALKBH5, ALOX5AP, ALYREF, AMD1, ANAPC5, ANKH, ANKRD10, ANKRD12, ANKRD13C, ANKRD17, ANKRD28, ANKRD36C, ANKRD37, ANKRD44, ANP32B, ANTXR2, ANXA1, ANXA5, ANXA6, AP1B1, APEX1, APLP2, APMAP, APOBEC3C, APOBEC3G, APOL6, APPBP2, AREG, ARF1, ARGLU1, ARHGAP25, ARHGAP26, ARHGAP5, ARHGAP9, ARHGDIA, ARHGDIB, ARHGEF12, ARHGEF3, ARHGEF6, ARID4B, ARID5A, ARID5B, ARIH1, ARL4C, ARL5B, ARL6IP1, ARL6IP5, ARL8B, ARPC1B, ARPC2, ARPC3, ARPC4, ARPC5L, ARPP19, ARRB2, ARRDC2, ARRDC3, ASB2, ASXL1, ASXL2, ATF3, ATF4, ATF6, ATG13, ATM, ATP13A3, ATP1B1, ATP1B3, ATP2B1, ATP5F1A, ATP5F1C, ATP5F1E, ATP5IF1, ATP5MC2, ATP5MC3, ATP5ME, ATP5MF, ATP5PD, ATP5PF, ATP6AP2, ATP6V0C, ATP6V0E1, ATP6V1E1, ATXN10, ATXN7, AUTS2, AZIN1, B3GNT2, B4GALT1, B4GALT5, BACC1, BACH1, BAG3, BANF1, BANP, BATF, BAX, BAZ1A, BAZ1B, BBX, BCAS2, BCL11B, BCL2, BCL2L11, BCL3, BCL6, BCL9L, BHLHE40, BICDL1, BIN2, BIRC2, BIRC3, BLOC1S6, BMI1, BOLA2, BRAF, BRD1, BRD2, BRK1, BTBD7, BTF3, BTG1, BTG2, BTG3, BTN3A1, BTN3A2, BUB3, BZW1, C12orf75, C1orf21, C21orf91, C9orf78, CAB39, CACYBP, CALM1, CALM3, CALR, CAMK2N1, CAND1, CANX, CAP1, CAPG, CAPN2, CAPZA1, CARD16, CASK, CASP1, CASP4, CASP8, CAST, CBLB, CBLL1, CBX4, CCDC117, CCDC66, CCDC71L, CCDC88C, CCL20, CCL3, CCL3L1, CCL4, CCL4L2, CCL5, CCND2, CCND3, CCNDBP1, CCNG2, CCNH, CCNY, CCR4, CCR5, CCR6, CCR7, CCT3, CCT5, CCT6A, CCT8, CD2, CD247, CD27, CD28, CD300A, CD3G, CD4, CD40LG, CD44, CD5, CD52, CD53, CD55, CD63, CD69, CD7, CD74, CD81, CD82, CD83, CD84, CD8A, CD8B, CD96, CDC14A, CDC25B, CDC37, CDC42EP3, CDC42SE1, CDC42SE2, CDK16, CDK17, CDK2AP2, CDK6, CDKN1A, CDKN1B, CDKN2D, CDR2, CEBPB, CEBPD, CEBPZ, CEMIP2, CENPC, CEP120, CEP350, CERK, CFL1, CFLAR, CGAS, CHD1, CHD2, CHD4, CHMP1B, CHORDC1, CHRAC1, CHST11, CHST7, CIRBP, CIRSR, CITED2, CKS2, CLCN3, CLDN4, CLDND1, CLEC2B, CLEC2D, CLK1, CLTA, CMC1, CMTM6, CMTM7, CNBP, CNIH1, CNN2, CNOT2, CNOT6L, CNTRL, COL1A1, COL1A2, COL3A1, COMMD3, COMMD6, COPA, COPS9, CORO1A, COTL1, COX16, COX17, COX4I1, COX5A, COX6C, COXFA4, CPD, CPT1A, CRADD, CREB1, CREBBP, CREBRF, CREM, CRIP1, CRLF3, CRTAM, CRTAP, CRTC3, CRY1, CRYBG1, CSDE1, CSF1, CSGALNACT1, CSK, CSNK1D, CSNK1G2, CSNK2B, CSRNP1, CST7, CTDSP2, CTLA4, CTNNB1, CTSA, CTSB, CTSC, CTSS, CTSW, CUL3, CWC15, CX3CR1, CXCL8, CXCR3, CXCR4, CXCR6, CYCS, CYFIP2, CYLD, CYP51A1, CYRIB, CYTH1, CYTIP, DAPP1, DBF4, DCP2, DCTN5, DDHD1, DDIT4, DDOST, DDX18, DDX21, DDX24, DDX27, DDX39A, DDX3X, DDX5, DEDD2, DGKA, DGKE, DGUOK, DHCR7, DHRS7, DHX8, DHX9, DIPK2A, DNAJA1, DNAJA2, DNAJA4, DNAJB1, DNAJB4, DNAJB6, DNAJB9, DNAJC3, DNAJC9, DNPH1, DOCK10, DOCK11, DOK2, DR1, DSE, DSTN, DUSP1, DUSP10, DUSP16, DUSP2, DUSP4, DUSP5, DUSP6, DYNLL1, DYNLL2, DYNLRB1, DYNLT1, ECE1, EED, EEF1A1, EEF1B2, EEF1D, EEF1G, EEF2, EFCAB14, EFHD2, EGR1, EGR2, EGR3, EHD1, EHD4, EID1, EIF1, EIF1AX, EIF2AK1, EIF2B5, EIF2S3, EIF3A, EIF3D, EIF3E, EIF3F, EIF3H, EIF3I, EIF3J, EIF3K, EIF3M, EIF4A1, EIF4A2, EIF4A3, EIF4E, EIF4E2, EIF4EBP2, EIF4G3, EIF4H, EIF5, EIF5B, EIF6, ELF1, ELK3, ELL2, ELOVL5, ELP2, EMB, EMD, EML2, EML4, ENC1, ENO1, ENSA, EOMES, EPC2, EPG5, EPSTI1, ERBIN, ERCC5, ERF, ERH, ERN1, ERP44, ESYT2, ETF1, ETNK1, ETS1, ETV3, ETV6, EVI2A, EVL, EWSR1, EZR, F5, FABP5, FAM107B, FAM110A, FAM177A1, FAM222A, FAM43A, FAM53C, FANK1, FAS, FASLG, FASN, FAU, FBRS, FBXL3, FBXO32, FBXO34, FBXO45, FCGR3A, FCMR, FCRL3, FCRL6, FDFT1, FGFBP2, FGL2, FGR, FKBP11, FKBP1A, FKBP4, FLNA, FLOT1, FMNL1, FNDC3B, FOS, FOSB, FOSL2, FOXN3, FOXO1, FOXO3, FOXP1, FOXP3, FRAT2, FRMD4B, FRMD8, FTH1, FTL, FURIN, FXR1, FXYD5, FYN, FYRD1, FYTTD1, G3BP1, G3BP2, GABARAPL1, GADD45A, GADD45B, GALM, GALNT6, GAPDH, GATA3, GATAD2A, GBP1, GBP2, GBP4, GBP5, GCC1, GCNT1, GDI1, GDI2, GFOD1, GFPT1, GGA1, GGA2, GIMAP5, GIMAP7, GK, GK5, GLA, GLCCI1, GLG1, GLIPR1, GLO1, GLRX, GLS, GLUD1, GLUL, GMFG, GNA13, GNA15, GNAQ, GNG2, GNL3, GNLY, GNPTAB, GOLGA8A, GOLGA8B, GOLM1, GPAA1, GPATCH8, GPBP1, GPCPD1, GPN1, GPR15, GPR171, GPR174, GPR183, GPR65, GPRIN3, GPS2, GRB2, GRPEL2, GRSF1, GSE1, GSK3B, GSPT1, GSTK1, GSTO1, GTF3C1, GTF3C6, GTPBP1, GYG1, GZF1, GZMA, GZMB, GZMH, GZMK, H2AX, H2AZ1, H3-3B, H4C3, HADHB, HAPLN3, HAPSTR1, HAT1, HBP1, HCLS1, HCST, HDAC7, HDGF, HECA, HERPUD1, HERPUD2, HEXIM1, HIC1, HINT1, HIPK1, HIVEP1, HIVEP2, HK1, HLA-A, HLA-B, HLA-DMA, HLA-DPA1, HLA-DPB1, HLA-DQA1, HLA-DRA, HLA-DRB1, HLA-E, HLA-F, HMCES, HMGB2, HMGCS1, HNRNPA0, HNRNPA2B1, HNRNPA3, HNRNPAB, HNRNPLL, HNRNPM, HNRNPU, HNRNPUL1, HOPX, HPS1, HS3ST3B1, HSP90AA1, HSP90AB1, HSPA1A, HSPA1B, HSPA1L, HSPA2, HSPA4, HSPA5, HSPA6, HSPA8, HSPA9, HSPB1, HSPD1, HSPE1, HSPH1, HTATIP2, HUWE1, HYOU1, ICA1, ICAM1, ICAM3, ICOS, ID2, ID3, IDI1, IDS, IER2, IER3, IER5, IER5L, IFI6, IFIH1, IFITM1, IFITM2, IFNAR2, IFNG, IFRD1, IGF2R, IKZF1, IKZF2, IKZF4, IL10RA, IL1R1, IL1R2, IL21R, IL27RA, IL2RA, IL2RB, IL2RG, IL32, IL4R, IL6R, IL6ST, IL7R, ILF3, INPP4B, INPP5D, INPP5F, INSIG1, IPCEF1, IQGAP2, IRAG2, IRF2, IRF2BP2, IRF4, IRF7, IRF8, IRF9, IRS2, ISCA1, ISG20, ISG20L2, ITGA1, ITGA4, ITGA5, ITGAE, ITGAL, ITGAM, ITGB1, ITGB2, ITGB7, ITK, ITM2A, ITM2B, ITM2C, ITPKB, ITPRIP, JADE1, JAK1, JARID2, JMJD1C, JMJD6, JMY, JOSD1, JUN, JUNB, JUND, KARS1, KAT2B, KAT6A, KCNAB2, KCTD20, KDM2A, KDM5A, KDM6B, KDSR, KHDRBS1, KIAA1191, KIF13B, KIF21A, KIF21B, KIF2A, KIF3B, KIF5B, KLF2, KLF3, KLF6, KLF9, KLHL15, KLHL21, KLRB1, KLRC1, KLRC3, KLRD1, KLRF1, KLRK1, KMT2E, KPNA2, KPNB1, KRAS, KRR1, KRT13, LAIR1, LAIR2, LAMTOR3, LAPTM4A, LASP1, LAT, LAX1, LAYN, LBH, LCK, LCP1, LCP2, LDHA, LDHB, LDLR, LDLRAD4, LEF1, LENG8, LEPROTL1, LFNG, LGALS1, LGALS3, LIMA1, LIMS1, LITAF, LMAN1, LMNA, LMO4, LPAR2, LPCAT1, LPXN, LRIF1, LRIG1, LRP10, LRRC58, LRRC8C, LRRFIP1, LTAP1, LTB, LUC7L3, LUZP1, LY75, LYAR, LYN, LYST, LYZ, MACF1, MAF, MAFF, MAGEH1, MAL, MALT1, MAN2A1, MAP1LC3B, MAP2K3, MAP3K1, MAP3K2, MAP3K5, MAP3K8, MAP4K4, MAP7D1, MAPK1, MAPK1IP1L, MAPKAPK2, MAPRE1, MAPRE2, MARCKSL1, MAST4, MAT2A, MAT2B, MBD2, MBP, MCL1, MDFIC, MDH1, MECP2, MED13, MED13L, MED24, MED28, MED29, MEF2D, MEPCE, METAP2, METRNL, MEX3C, MFHAS1, MGA, MGAT1, MIA3, MICAL2, MIDN, MINDY2, MKLN1, MKNK2, MLF2, MLLT3, MLLT6, MOB1A, MOB3A, MOB4, MPZL3, MRFAP1, MRPL1, MRPL10, MRPL18, MRPL33, MRPL49, MRPL9, MRPS6, MSI2, MSL2, MSL3, MSN, MT-ATP6, MT-ATP8, MT-CO1, MT-CO2, MT-CYB, MT-ND1, MT-ND2, MT-ND3, MT-ND4, MT-ND4L, MT-ND5, MT-ND6, MT1X, MT2A, MTF2, MTHFD2, MTMR6, MTRFR, MX2, MXD1, MXI1, MXRA7, MYADM, MYH9, MYL12A, MYL6, MYLIP, MYO1F, MYO7A, MYOM2, N4BP1, N4BP2L1, NAA50, NAB1, NACA, NAF1, NAMPT, NAP1L1, NAP1L4, NAPA, NARS1, NASP, NATD1, NBEAL1, NBR1, NCK2, NCKAP1L, NCOA2, NCOR1, NCOR2, NDEL1, NDFIP1, NDFIP2, NDRG1, NDUFA1, NDUFA12, NDUFA2, NDUFB1, NDUFB2, NDUFB3, NDUFB4, NDUFB8, NDUFB9, NDUFC1, NDUFC2, NDUFS2, NDUFS5, NDUFV2, NEDD8, NEDD9, NEK7, NELFE, NETO2, NEU1, NFAT5, NFATC1, NFATC2, NFATC3, NFE2L2, NFIL3, NFKB1, NFKB2, NFKBIA, NFKBIB, NFKBIZ, NFYC, NGFR, NGRN, NHERF1, NIBAN1, NIN, NKG7, NKRF, NKTR, NME2, NOL7, NOLC1, NOP10, NOP53, NOP58, NPAT, NPC1, NPIPB5, NR1D2, NR3C1, NR4A1, NR4A2, NR4A3, NRDC, NSD3, NSF, NSUN2, NT5C3A, NUCLEOLIN, NUDC, NUDT4, NUDT5, NUFIP2, NUP58, NUP98, NUS1, NUTF2, OASL, OAT, OAZ1, ODC1, ODF2L, OGDH, OLA1, ORAI1, OSBP, OSBPL3, OSBPL8, OSM, OST4, OTUD4, OTUD5, OTULIN, OXA1L, P2RY10, P2RY8, P4HB, PABPC1, PAFAH1B2, PAIP2, PAK2, PAPOLA, PARK7, PARP14, PARP8, PARVG, PASK, PATL2, PBX4, PBXIP1, PCED1B, PDCD2, PDCD4, PDCD5, PDCD6, PDCL3, PDE3B, PDE4A, PDE4B, PDE4D, PDIA3, PDIA6, PELI1, PELO, PER1, PET100, PFDN5, PFKFB3, PFKP, PFN1, PGAM1, PGK1, PGM2L1, PHACTR2, PHB1, PHB2, PHF1, PHF11, PHF12, PHF21A, PHIP, PHLDA1, PHTF2, PICALM, PIK3CG, PIK3IP1, PIK3R1, PIK3R5, PIM1, PIM2, PIM3, PIP4K2A, PIP4P1, PKIA, PKM, PLAAT4, PLAC8, PLAGL2, PLEK, PLEKHA2, PLEKHB2, PLEKHG2, PLIN2, PLSCR3, PMAIP1, PMEPA1, PML, PMVK, PNISR, PNP, PNPLA8, PNRC1, POLDIP3, POLR1F, POLR2C, POLR3E, POM121, POM121C, POMP, POU2F2, PPHLN1, PPIA, PPIB, PPID, PPM1G, PPP1CB, PPP1R10, PPP1R15A, PPP1R15B, PPP1R16B, PPP1R18, PPP1R2, PPP2R5A, PPP2R5C, PPP3CB, PPP4R2, PPP4R3A, PPRC1, PRDM1, PRDM2, PRDX1, PRDX5, PRELID3B, PREX1, PRF1, PRKACB, PRKAR2A, PRKCB, PRKCH, PRKCQ, PRKX, PRMT9, PRNP, PRPF38B, PRR13, PRR4, PRR5L, PRSS23, PSMA1, PSMA2, PSMA6, PSMB1, PSMB3, PSMB4, PSMB6, PSMB8, PSMB9, PSMC2, PSMC5, PSMD1, PSMD2, PSMD4, PSMD7, PSME3, PSME4, PSMG2, PTBP3, PTEN, PTGER4, PTGES3, PTK2B, PTMA, PTP4A2, PTPN1, PTPN18, PTPN22, PTPN4, PTPRA, PTPRC, PTPRE, PTPRJ, PTTG1, PURA, PXN, PYHIN1, QKI, RAB10, RAB11FIP1, RAB22A, RAB27A, RAB29, RAB5IF, RAB8B, RABGGTB, RAC1, RAC2, RACK1, RAD21, RALA, RALGAPA1, RANBP2, RANBP9, RAP1A, RAP1B, RAP1GAP2, RAP2A, RAP2B, RAPGEF1, RAPGEF6, RARA, RASA3, RASGEF1B, RASGRP1, RASSF1, RASSF3, RASSF5, RB1CC1, RBBP5, RBBP6, RBBP8, RBM12, RBM17, RBM26, RBM38, RBM5, RBMX, RBPJ, RBX1, RCAN3, RCC2, RCOR1, RDH10, RDX, RECQL, REL, RELA, RELB, RESF1, REV3L, RFFL, RFTN1, RFX1, RGCC, RGS1, RGS10, RGS16, RGS2, RHBDD2, RHOA, RHOB, RHOF, RHOG, RHOH, RHOQ, RIC8A, RILPL2, RIPOR2, RLF, RLIM, RMND5A, RNASET2, RNF10, RNF11, RNF115, RNF125, RNF138, RNF139, RNF145, RNF149, RNF168, RNF187, RNF19A, RNF19B, RNF213, RNF7, RORA, RPF1, RPL10, RPL10A, RPL11, RPL12, RPL13, RPL13A, RPL14, RPL15, RPL17, RPL18, RPL18A, RPL19, RPL21, RPL22, RPL23, RPL23A, RPL24, RPL26, RPL27, RPL27A, RPL28, RPL29, RPL3, RPL30, RPL31, RPL32, RPL34, RPL35, RPL35A, RPL36, RPL36A, RPL37, RPL37A, RPL38, RPL39, RPL4, RPL41, RPL5, RPL6, RPL7, RPL7A, RPL8, RPL9, RPLP0, RPLP1, RPLP2, RPS10, RPS11, RPS12, RPS13, RPS14, RPS15, RPS15A, RPS16, RPS17, RPS18, RPS19, RPS2, RPS20, RPS21, RPS23, RPS24, RPS25, RPS26, RPS27, RPS27A, RPS27L, RPS28, RPS29, RPS3, RPS3A, RPS4X, RPS4Y1, RPS5, RPS6, RPS6KA3, RPS7, RPS8, RPS9, RPSA, RRBP1, RRS1, RSL1D1, RTKN2, RTN3, RUNX1, RUNX3, RWDD1, RYBP, S100A10, S100A11, S100A4, S100A6, S1PR1, S1PR5, SAFB2, SAMD9, SAMHD1, SAMSN1, SAP18, SAR1A, SARAF, SASH3, SAT1, SATB1, SBNO2, SC5D, SCAF4, SCAMP2, SCML4, SDCBP, SDE2, SDF4, SEC11A, SEC11C, SEC14L1, SEC24A, SEC62, SELENOK, SELENOW, SELL, SELPLG, SEMA4D, SEPTIN11, SEPTIN6, SERBP1, SERF2, SERINC3, SERP1, SERPINB1, SERPINB9, SERPINH1, SERTAD1, SERTAD2, SESN2, SESN3, SETD1B, SETD7, SETX, SF1, SF3A1, SF3A3, SFMBT2, SFPQ, SFT2D1, SGMS1, SH2D1A, SH2D2A, SH3BGRL3, SH3BP5, SH3GLB1, SHMT2, SIK3, SIRPG, SIRT1, SKI, SKIL, SLA, SLA2, SLAMF1, SLAMF7, SLBP, SLC12A6, SLC15A4, SLC16A1, SLC1A4, SLC1A5, SLC20A1, SLC25A3, SLC25A33, SLC25A38, SLC25A5, SLC25A6, SLC2A1, SLC2A3, SLC30A1, SLC35A2, SLC35B1, SLC38A1, SLC38A2, SLC3A2, SLC5A3, SLC7A5, SLC7A6, SLFN11, SLFN5, SLIRP, SLPI, SMAD7, SMAP2, SMC4, SMC5, SMCHD1, SMDT1, SMS, SMU1, SMURF2, SNAI1, SND1, SNRPB, SNRPC, SNRPD1, SNRPD2, SNRPG, SNU13, SNX20, SNX3, SNX5, SNX9, SOCS3, SOCS4, SOD1, SOD2, SORL1, SOS1, SP100, SP110, SP140, SPATS2L, SPEN, SPN, SPOCK2, SPON2, SPOP, SPRY1, SPTBN1, SPTY2D1, SQSTM1, SREBF2, SRF, SRGN, SRP14, SRP19, SRPRA, SRPRB, SRRT, SRSF2, SRSF7, SSBP1, SSBP3, SSR2, SSRP1, SSU72, ST13, ST3GAL1, ST3GAL5, STAG2, STAM, STARD4, STARD7, STAT1, STAT3, STAT4, STAT5A, STAT5B, STAU1, STIMATE, STING1, STIP1, STK10, STK17B, STK24, STK38, STK39, STK4, STK40, STMN1, STOM, STX11, STX16, STX5, SUB1, SUMO2, SUN2, SUPT5H, SUPV3L1, SURF4, SYAP1, SYNE1, SYNE2, SYNGR2, SYNRG, SYTL1, SYTL2, SYTL3, SZRD1, TAB2, TACC1, TACSTD2, TAF4B, TAGAP, TAGLN2, TANK, TAOK3, TAP1, TARS1, TAX1BP1, TBC1D4, TBCD, TBL1XR1, TBX21, TCF25, TCF7, TCP1, TENT4B, TENT5A, TENT5C, TERF2IP, TES, TESPA1, TFDP2, TFG, TFRC, TGFB1, TGFBR2, TGFBR3, TGIF2, THADA, THBS1, TIA1, TIAM1, TIFA, TIGIT, TIMM10, TIPARP, TLE4, TLK1, TLNRD1, TMBIM1, TMBIM6, TMC8, TMED5, TMEM123, TMEM131L, TMEM184C, TMEM245, TMEM258, TMEM64, TMEM70, TMPO, TMSB10, TMSB4X, TMX4, TNF, TNFAIP3, TNFAIP8, TNFRSF10B, TNFRSF18, TNFRSF1B, TNFRSF25, TNFRSF4, TNFRSF9, TNFSF14, TNFSF9, TNIK, TNIP1, TNIP2, TNRC6A, TOB1, TOB2, TOMM22, TOMM7, TOP1, TOR1AIP1, TOR1AIP2, TOX2, TP53INP1, TPM3, TPM4, TPP1, TPPP, TPR, TPST2, TPT1, TRA2B, TRAF1, TRAF3, TRAF3IP3, TRAM1, TRAPPC1, TRAPPC10, TRAPPC3, TRAT1, TRIB1, TRIB2, TRIM14, TRIM22, TRIM26, TRIM38, TRIM39, TRIM69, TRIM8, TRIP12, TRPS1, TSC22D2, TSC22D3, TSEN54, TSHZ1, TSHZ2, TSPOAP1, TSPYL1, TTC39C, TTN, TUBA1A, TUBA1B, TUBA1C, TUBA4A, TUBB, TUBB2A, TUFM, TUT7, TXN, TXNDC11, TXNDC12, TXNIP, TYMP, TYROBP, U2SURP, UAP1, UBA1, UBA52, UBAP2, UBAP2L, UBB, UBC, UBE2A, UBE2B, UBE2D3, UBE2H, UBE2K, UBE2S, UBE2Z, UBE4A, UBL3, UBL5, UBN1, UBR1, UCP2, UFD1, UGCG, UGP2, UHRF2, UPP1, UQCR11, UQCRFS1, USP11, USP12, USP15, USP24, USP36, USP38, USP47, USPL1, UTRN, UXS1, UXT, VAPA, VASP, VCAM1, VCPIP1, VDR, VIM, VMA21, VMP1, VOPP1, VPS37B, VSIR, WAC, WAS, WBP11, WDR47, WDR6, WDR74, WEE1, WIPF1, WNK1, WTAP, WWP2, XAF1, XBP1, XCL1, XCL2, XRCC6, YARS1, YBX3, YES1, YIPF5, YIPF6, YPEL5, YWHAB, YWHAG, YWHAQ, YWHAZ, YY1, ZBTB1, ZBTB10, ZBTB21, ZBTB38, ZBTB40, ZBTB43, ZBTB7A, ZC3H12A, ZC3H12C, ZC3H12D, ZC3H18, ZC3H7A, ZC3HAV1, ZCCHC2, ZDBF2, ZEB1, ZEB2, ZFAND2A, ZFAND3, ZFAND5, ZFP36, ZFP36L1, ZFP36L2, ZFP91, ZKSCAN1, ZMIZ2, ZNF101, ZNF106, ZNF165, ZNF267, ZNF276, ZNF281, ZNF282, ZNF292, ZNF331, ZNF622, ZNF638, ZNF655, ZNF706, ZNF800, ZNFX1, ZNRF1, ZSWIM6

Column: 41598_2025_93584_MOESM1_ESM.xlsx-Table_S5-Table_S5_Macrophage_C1QC_maker_gene
Genes (1102): A1BG, A2M, ABHD17C, ABI1, ACE, ACP2, ACSL1, ACSL3, ACSL5, ACTB, ACTN1, ACTR10, ACTR1A, ACTR2, ADA, ADA2, ADAM17, ADAM28, ADAM8, ADAMTS2, ADAMTS4, ADAMTSL4, ADAR, ADGRE5, ADRB2, AGAP3, AGFG1, AGO1, AHR, AKAP9, ALCAM, ALDH1A1, ALOX5, ALOX5AP, AMD1, ANKRD26, ANPEP, ANXA2, ANXA5, ANXA6, AOAH, AP2M1, AP2S1, AP3S1, APBB3, APLP2, APMAP, APOD, APP, AQP9, ARC, AREG, ARF1, ARF4, ARHGAP18, ARHGAP26, ARHGAP5, ARHGDIA, ARHGDIB, ARHGEF11, ARID4A, ARID4B, ARID5A, ARID5B, ARL11, ARL4C, ARL4D, ARL6IP1, ARL6IP5, ARLN, ARPC2, ARPC3, ARPC4, ARPP19, ASPH, ATF1, ATF3, ATF4, ATF6, ATM, ATOX1, ATP13A3, ATP1A1, ATP1B1, ATP1B3, ATP5F1C, ATP6AP1, ATP6V0B, ATP6V0C, ATP6V0D1, ATP6V1A, ATP6V1C1, ATP6V1D, ATP6V1E1, ATP6V1F, ATP6V1G1, ATP6V1H, ATP8B4, ATXN7L3, AVPI1, AXL, B4GALT1, BAIAP2, BANF1, BANP, BASP1, BAZ2B, BCCIP, BCL2A1, BCLAF1, BHLHE40, BIRC6, BLMH, BLVRA, BNIP3L, BOD1L1, BRD2, BRI3, BTBD6, BTG1, BTG2, BZW2, C11orf96, C18orf32, C1QA, C1QB, C2, C5AR1, C5AR2, C6orf62, CACNA1G, CACUL1, CALM2, CALM3, CAMK1D, CAPG, CAPZA1, CAPZB, CASP10, CASP4, CBX4, CCDC107, CCDC186, CCDC43, CCL13, CCL18, CCL2, CCL20, CCL23, CCL3, CCL3L1, CCL4, CCL4L2, CCL8, CCND3, CCNI, CCNL1, CCNT2, CCRL2, CCSER2, CCT6A, CD109, CD14, CD163, CD163L1, CD209, CD28, CD302, CD36, CD37, CD40, CD44, CD47, CD68, CD72, CD81, CD83, CD93, CD99, CDC42, CDC42SE1, CDC5L, CDCA4, CDK9, CDKN2B, CEP170, CFAP20, CFD, CFL1, CFLAR, CH25H, CHD6, CHLSN, CHMP1B, CHST11, CIAO2A, CKS2, CLDN4, CLEC4G, CLEC7A, CLMN, CNN2, CNOT9, CNP, COL1A1, COL1A2, COL3A1, COL6A1, COLEC12, COMT, COPG1, COTL1, COX8A, COXFA4L3, CPEB2, CPED1, CPVL, CR1, CREB5, CREG1, CREM, CRISPLD2, CRYBG1, CSF1R, CSNK1D, CSNK2B, CSRNP1, CSRP1, CST3, CSTB, CTDNEP1, CTNNBIP1, CTR9, CTSB, CTSD, CTSF, CTSH, CTSK, CTSL, CTSZ, CUL4B, CXCL12, CXCL16, CXCL2, CXCL3, CXCL5, CYB5D1, CYB5R3, CYC1, CYP2S1, CYRIA, CYRIB, DAAM1, DAB2, DAD1, DCUN1D3, DDIT3, DDX21, DDX39B, DDX3X, DDX3Y, DDX5, DENND4C, DGLUCY, DHRS3, DHRS9, DIP2C, DNAH17, DNAJA1, DNAJC15, DNAJC7, DNASE2, DNM2, DNMT1, DNTTIP2, DOCK4, DUSP1, DUSP2, DUSP3, DUSP4, DUSP6, DYNLL1, EAF1, ECHS1, ECM1, EDF1, EDNRB, EEF1A1, EEF1B2, EEF2, EFHD2, EFR3A, EGR1, EGR2, EGR3, EHD1, EIF1, EIF1AX, EIF2AK1, EIF2S2, EIF3A, EIF5, EIF5A, ELF1, ELL2, ELOC, EMB, EMC10, EMILIN2, EML4, ENO1, EP300, EPAS1, EPSTI1, ERAP2, EREG, ERF, ERO1A, ERO1B, ERRFI1, ETS2, EVI2A, FABP5, FAM107B, FAM13A, FAM174B, FAM20A, FAM20C, FAM228B, FAM3C, FASTKD2, FBLN5, FCGR2A, FCGR3A, FGL2, FGR, FHIP2A, FKBP15, FKBP5, FLNA, FLOT2, FN1, FNBP4, FNDC3B, FNIP2, FOLR2, FOS, FOSB, FOSL2, FOXK2, FOXO1, FOXRED2, FPGS, FPR1, FRMD4B, FTH1, FTL, FUCA1, FURIN, FXYD6, G0S2, G3BP1, GAA, GAPDH, GATAD2A, GATM, GBA1, GCNA, GDI2, GFOD1, GGA1, GIGYF1, GIMAP7, GIMAP8, GK, GLIPR1, GLMP, GLRX, GLUL, GNA15, GNAI2, GNAI3, GNB1, GNG2, GNS, GOT1, GPI, GPNMB, GPR155, GPR34, GPRC5C, GPSM3, GRAMD1A, GRINA, GRK2, GRN, GSDME, GSN, GSTO1, GTF2B, H2AX, H2AZ1, H2BC21, H3-3A, H3-3B, HAX1, HCAR2, HDAC9, HES1, HEXB, HEXIM1, HGSNAT, HIGD2A, HK1, HLA-B, HLA-DOA, HLA-E, HMGB2, HMOX1, HNRNPA0, HNRNPA2B1, HNRNPDL, HNRNPH1, HNRNPH3, HOXB6, HPCAL1, HS3ST2, HSD3B7, HSP90AA1, HSP90B1, HSPA1L, HSPA4, HSPA5, HTATIP2, HTRA1, ICAM1, ID2, IDH1, IDI1, IER2, IER3, IER3IP1, IER5, IFI30, IFI6, IFITM2, IFITM3, IFNGR2, IFRD1, IGF1, IGF2BP2, IGF2R, IGFBP5, IGFBP7, IGSF6, IL13RA1, IL18BP, IL1A, IL1R1, IL1R2, IL2RA, IL2RG, IL3RA, IL6R, IL7R, IMP3, ING1, INHBA, INPP5D, INTS6, IRAK1, IRAK2, IRS2, ITGA5, ITGAX, ITGB1, ITGB2, ITM2B, ITPR2, ITPRIP, IVNS1ABP, JAK1, JAML, JCHAIN, JOSD1, JUN, JUND, KBTBD8, KCNAB2, KIAA2013, KIFBP, KLF10, KLF2, KLF4, KLF6, KLHL15, KLHL21, KLHL24, KMO, KMT2E, KRT13, KXD1, KYNU, LACC1, LAIR1, LAMP1, LAMTOR2, LAPTM5, LASP1, LATS2, LCP1, LCP2, LDHA, LDLRAD3, LEPROT, LEPROTL1, LGALS1, LGALS3, LILRA5, LILRA6, LILRB3, LIMA1, LIMS1, LITAF, LPAR6, LPCAT1, LPCAT2, LPGAT1, LPP, LRCH1, LRRC23, LRRC8B, LRRFIP1, LSM4, LSS, LTA4H, LUC7L3, LUZP1, LYPD3, LYVE1, MAFB, MAFK, MAMDC2, MAN1A1, MAP2K1, MAP2K3, MAP3K8, MAP4K4, MAP7D1, MAPK13, MAPKAPK3, MARCO, MED4, MEF2A, MEF2C, METRNL, METTL2B, MFAP1, MGAT1, MGLL, MGP, MKNK1, MKNK2, MMP14, MMP19, MMP9, MNDA, MOB3B, MPP1, MRC1, MRM2, MRPL34, MRPS6, MRPS7, MS4A4E, MS4A7, MSANTD3, MSN, MT-ATP6, MT-ATP8, MT-CO2, MT-CO3, MT-CYB, MT-ND1, MT-ND2, MT-ND3, MT-ND4, MT-ND4L, MT1E, MT1F, MT2A, MTDH, MTF2, MTMR6, MVP, MX1, MXD1, MYADM, MYH9, MYL12A, MYL12B, MYL6, MYO1E, N4BP1, NAGPA, NAMPT, NANS, NAP1L1, NAPA, NCAPD2, NCF2, NCOA7, NCOR2, NCSTN, NDEL1, NDRG1, NDUFB9, NDUFS2, NDUFV2, NECTIN2, NEU1, NFATC2, NFIL3, NFKB1, NFKBIB, NIBAN2, NIN, NINJ1, NKTR, NNT, NPL, NPLOC4, NR4A1, NR4A2, NRARP, NRBF2, NRIP3, NSD1, NSF, NSL1, NSMAF, NT5C2, NUCB1, NUCLEOLIN, NUDT3, NUFIP2, NUMB, NXF1, OLA1, OLFML2B, OLR1, OPTN, OSCAR, OSGEP, OSTF1, OTUD1, OXSR1, P2RY13, P4HB, PAF1, PAG1, PALM2AKAP2, PAPSS1, PAPSS2, PARP14, PCBP2, PCF11, PCID2, PCM1, PCMT1, PDE2A, PDE4A, PDE4B, PDIA3, PDIA4, PDK4, PDLIM2, PDPN, PDXK, PEA15, PER2, PFDN5, PFKFB3, PFKP, PFN1, PGAM1, PGD, PGK1, PGS1, PHACTR1, PHF14, PHIP, PHLDA1, PIGA, PIK3CG, PIM1, PIM3, PKM, PLA2G2A, PLA2G7, PLAAT3, PLAUR, PLD3, PLEKHB2, PLEKHG5, PLEKHM2, PLEKHO2, PLIN2, PLP2, PLPP3, PLSCR1, PLTP, PLXDC1, PMAIP1, PMEPA1, PMP22, PNISR, PNN, PNRC2, POLA1, POLR1H, PPIB, PPIF, PPIG, PPP1CB, PPP1R10, PPP1R12A, PPP1R15A, PPP2CA, PPP2R1A, PPP3R1, PRAG1, PRDM1, PRKACA, PRKCB, PRKCH, PRNP, PRP4K, PRPF38B, PRR4, PRXL2B, PSAP, PSD3, PSMA2, PSMA6, PSMC1, PSMD14, PSMD4, PSMD7, PSMF1, PSMG2, PTGER4, PTGS1, PTGS2, PTPN1, PYGO2, QPCT, QPRT, QSOX1, RAB10, RAB13, RAB20, RAB31, RAB34, RAB5C, RABGEF1, RAD23B, RALA, RALGDS, RANBP2, RAP1A, RAPGEF1, RASGEF1B, RASSF3, RASSF5, RBBP6, RBM17, RBM22, RBM25, RBM3, RBM33, RBM39, RBM4, RCAN1, RELCH, RELT, RGS2, RHOB, RHOU, RILPL2, RIMKLB, RIOK2, RIPK1, RNASE1, RND3, RNF185, RNH1, RNPEP, ROCK2, RPL13A, RPL17, RPL21, RPL22, RPL26, RPL27A, RPL29, RPL30, RPL35, RPL5, RPLP0, RPLP1, RPN2, RPS11, RPS13, RPS17, RPS19, RPS20, RPS23, RPS27, RPS27A, RPS27L, RPS3A, RPS4X, RPS5, RPS6, RPS8, RRAD, RSF1, RSRC2, RSRP1, RTL8C, RTN3, S100A10, S100A11, S100A6, S100A8, S100A9, SAMSN1, SBDS, SCCPDH, SCML1, SCN1B, SCN9A, SCO2, SCP2, SDE2, SDF4, SDHB, SDHD, SELENOP, SELENOS, SELENOT, SEMA4A, SEMA6B, SERINC1, SERINC3, SERPINA1, SERPINB2, SERPINE1, SERPING1, SERTAD1, SERTAD3, SESN1, SF1, SGK1, SGMS1, SGPL1, SH3BGRL3, SH3BP5, SH3PXD2B, SHISA5, SHKBP1, SHOC2, SIAH2, SIDT1, SIGLEC10, SIGLEC14, SIRPB1, SIRT2, SKI, SLA, SLAMF7, SLAMF8, SLC11A1, SLC15A3, SLC15A4, SLC16A10, SLC16A3, SLC16A6, SLC1A3, SLC25A24, SLC25A37, SLC25A39, SLC25A5, SLC27A3, SLC2A3, SLC31A1, SLC35A3, SLC38A2, SLC39A1, SLC39A6, SLC3A2, SLC40A1, SLC43A3, SLC48A1, SLC4A7, SLC66A2, SLC66A3, SLC7A11, SLC7A5, SLC8B1, SLCO2B1, SLCO4A1, SLPI, SMIM3, SMOX, SMURF2, SNAI1, SNRNP200, SNRNP27, SNTB1, SNX10, SNX3, SNX9, SOCS3, SOD2, SON, SPARC, SPRR3, SQOR, SQSTM1, SREK1, SRF, SRGN, SRRM1, SRSF2, SRSF3, SRSF5, SRSF7, SRXN1, SSR2, SSR3, SSU72, ST14, ST6GAL1, STAB1, STAT1, STAT3, STATH, STING1, STIP1, STK38L, STK40, STMN1, STX4, SUMO2, SUN2, SUSD1, SYAP1, SYNCRIP, SYNGR2, TAF15, TAGLN2, TALDO1, TAP1, TAP2, TAPBP, TASL, TAX1BP1, TBC1D16, TBC1D2, TBCB, TCEAL9, TCP1, TENT5A, TEX10, TFAP2C, TFPI, TFRC, TGFBI, THAP2, THBD, THBS1, THOC1, TIMP1, TIPARP, TKT, TLE3, TLE4, TLNRD1, TLR1, TMBIM4, TMEM123, TMEM127, TMEM170A, TMEM185A, TMEM185B, TMEM245, TMEM70, TMIGD3, TMOD3, TMSB10, TMSB4X, TMX3, TNF, TNFAIP2, TNFAIP3, TNFRSF1A, TNFRSF25, TNFSF13, TNFSF8, TNIP2, TNRC6B, TOB2, TOLLIP, TOPORS, TOR1AIP2, TP53BP1, TP53I11, TPM1, TPM4, TPRA1, TPT1, TRA2A, TRA2B, TRAF1, TRAF3, TREM1, TRIB1, TRIM25, TRIM47, TSC22D2, TSPYL2, TTC3, TTN, TTYH3, TUBB, TUBB3, TXN, TXNIP, TXNRD1, TYMP, UBA1, UBA52, UBAC1, UBB, UBE2F, UBE2G1, UBE2I, UBE2S, UBL5, UBP1, UGP2, UPK3BL1, UPP1, USP3, USP36, UXS1, VASH1, VAT1, VCAN, VDAC1, VDR, VEGFA, VIM, VNN2, VTI1B, WARS1, WDR43, WDR45B, WDR55, WIPF1, WNK1, WSB1, WSB2, WWP1, XPOT, YKT6, YTHDF3, ZBTB10, ZBTB38, ZCCHC24, ZDHHC7, ZFAND5, ZFAND6, ZFP36, ZFP36L1, ZFP36L2, ZMAT1, ZMIZ1, ZNF106, ZNF185, ZNF277, ZNF331, ZNF430, ZNF503, ZNF622, ZNF638, ZNF655, ZNF710, ZNF844, ZSWIM7
